Gene lists read by software from the paper's tables and supplementary files (Rummagene). Names were converted to human gene symbols, whatever the organism studied; row order is not kept.

Genes (1763): AARS1 ABCA7 ABCF1 ABHD12 ABL1 ABR ACACA ACAD9 ACBD3 ACBD4 ACLY ACO2 ACOT9 ACOX1 ACOXL ACSF3 ACTB ACTR3 ADA2 ADAM19 ADCY7 ADGRB3 ADIPOR1 ADM ADNP2 AEBP2 AFG2B AGFG1 AGK AGPS AGRN AHNAK AIG1 AJAP1 AKAP1 AKAP13 AKAP17A AKAP19 AKT1 ALDH1L2 ALDH3A2 ALKBH1 ALYREF AMBRA1 AMFR AMIGO3 AMOTL1 ANAPC7 ANK3 ANKAR ANKFN1 ANKHD1 ANKRD11 ANKRD13A ANKRD31 ANKRD37 ANKRD42 ANKRD6 ANKZF1 ANP32A ANXA11 AP1G1 AP3B1 APBB3 APC APLP2 APOBEC3G APOL3 APTX AQP3 AQR ARAP1 ARF1 ARF4 ARFGEF2 ARFIP1 ARFRP1 ARGLU1 ARHGAP25 ARHGAP27 ARHGAP39 ARHGAP42 ARHGEF12 ARHGEF17 ARHGEF2 ARID1A ARID1B ARID3A ARID5A ARID5B ARIH1 ARIH2 ARL6IP1 ARSA ASAH1 ASB7 ASCC1 ASPHD2 ASS1 ASXL1 ATF3 ATF4 ATF5 ATF6 ATF7IP ATG2A ATOSA ATP10B ATP11A ATP13A1 ATP13A2 ATP13A3 ATP2A2 ATP2A3 ATP2B1 ATP2C1 ATP6V1C1 ATP6V1G1 ATP8B2 ATR ATRIP ATRNL1 ATXN1 ATXN2L AXIN2 B2M B3GNT5 B4GALT4 BABAM2 BACH1 BAP1 BASP1 BAZ1A BCAS2 BCAS3 BCL11A BCL2 BCLAF1 BCR BECN1 BICD1 BICRA BIRC3 BIRC6 BLCAP BLTP2 BLZF1 BMP8A BMP8B BMS1 BOD1 BPNT1 BRD1 BRD4 BRD7 BRD9 BRIP1 BSCL2 BSG BTBD7 BTG2 BTN3A2 C4B CA5B CAB39 CACNA2D2 CALCOCO1 CALM1 CALM2 CALM3 CALR CAMK1D CANX CAPN1 CAPN2 CAPZA1 CAPZA2 CAPZB CARM1 CARMIL1 CASP3 CAST CATSPERG CAVIN1 CBFA2T3 CBX7 CCAR1 CCDC117 CCDC142 CCDC167 CCDC186 CCDC28A CCDC88C CCDC91 CCL3 CCND2 CCND3 CCNH CCNK CCNL1 CCNY CCR2 CCT2 CCT3 CCT8 CD38 CD40 CD44 CD48 CD55 CD59 CD63 CD69 CD74 CD79A CD83 CDC25B CDC27 CDC42 CDC42BPB CDC7 CDH1 CDK11A CDK12 CDK14 CDK17 CDK5RAP3 CDK6 CDKAL1 CDKN1A CEBPG CELF1 CEP128 CEP350 CEP57L1 CEP85L CEP97 CERS2 CERS6 CHD6 CHD7 CHD9 CHLSN CHMP4B CHST11 CHTF8 CHTOP CIC CIRBP CITED2 CKS2 CLASP2 CLASRP CLEC16A CLEC7A CLIC4 CLK1 CLPTM1L CLTC CNDP2 CNN2 CNOT1 CNOT4 CNPY2 CNST CNTN5 COA7 COBL COG2 COL24A1 COPA COPG1 COQ8A CORO1C COX16 COX18 COX4I1 CPEB4 CPNE5 CPQ CPSF6 CREB1 CREB3L2 CREBRF CREG1 CRIM1 CRTC1 CRTC3 CSE1L CSF2RB CSGALNACT1 CSNK1D CSNK1G2 CSPP1 CSTPP1 CTDP1 CTNNA1 CTNNB1 CTPS2 CTSB CUX1 CWC25 CWF19L2 CXCL8 CXCR4 CXXC5 CYB561 CYB561D2 CYBA CYBC1 CYCS CYFIP1 CYLD CYP20A1 CYRIA CYSLTR2 CYTH1 CYTH2 DAAM1 DAAM2 DAD1 DAP3 DCAF1 DCAF10 DCAF4 DCAF5 DCAF6 DCAF7 DCAF8 DCP2 DCTN1 DCTPP1 DDHD2 DDIT3 DDOST DDX27 DDX3Y DDX42 DDX49 DEDD DEDD2 DENND1A DENND1B DENND3 DENND4A DENND5B DEPP1 DERL1 DERL3 DGAT1 DGKD DHDDS DHX37 DHX8 DHX9 DIP2A DIPK1A DIS3L DIS3L2 DISC1 DKK1 DLC1 DLG1 DLG4 DNAH10 DNAH3 DNAJB11 DNAJB6 DNAJB9 DNAJC1 DNAJC5B DNM2 DOCK8 DOCK9 DPEP1 DPF3 DPM1 DPP8 DPY19L3 DPYD DRC9 DSTN DTX2 DUSP1 DUSP22 DUSP26 DUSP4 DYM DYNC1H1 DYNC1I2 DYNLL2 EAF1 ECE1 ECI2 EDEM3 EEF1D EEF2 EEFSEC EEIG2 EFHC1 EFNA5 EFTUD2 EGR1 EHMT1 EIF1 EIF2AK3 EIF2B1 EIF3A EIF3B EIF4B EIF4G3 EIF4H EIF5 ELAVL1 ELF2 ELL ELL2 ELMO2 ELOVL5 ELOVL7 ELP3 EMC2 EMC3 EML2 EML6 ENAM ENO1 EPB41 EPN2 EPRS1 EPS15 ERC1 ERCC1 ERGIC1 ERGIC2 ERGIC3 ERN1 ERO1A ERP29 ESAM ESCO1 ESRRG ETFA ETV6 EVI2B EVI5 EXOC1 EXOC4 EXOC6B EXOSC7 EXOSC9 EYA3 EYS EZR FAM114A1 FAM117A FAM120A FAM135A FAM135B FAM13A FAM168B FAM177A1 FAM227B FANCA FANCD2 FAU FBLN2 FBXL18 FBXL19 FBXL20 FBXO16 FBXO25 FBXO34 FBXW11 FBXW5 FBXW7 FCGR2B FCHSD2 FCRL5 FDPS FGFR3 FGGY FKBP11 FKBP2 FKBP5 FLI1 FLII FLOT2 FMO4 FNDC3A FNDC3B FNIP2 FOS FOSB FOXK1 FOXK2 FOXN3 FOXO3 FOXP2 FRYL FRZB FTH1 FTL FTO FUCA1 FUNDC2 FUS FUT8 FXYD5 G3BP1 G3BP2 GAA GAB1 GAB2 GABPB2 GAK GALC GALK2 GALNS GALNT10 GALNT2 GANAB GAPDH GARRE1 GART GAS6 GATAD2A GBP3 GCA GCH1 GCN1 GDAP2 GDPD1 GFM2 GFOD1 GIPR GLCCI1 GLG1 GLI4 GLIS3 GLS GLT8D1 GMPPB GNAS GNB1 GNB5 GNG7 GNPAT GOLGA4 GOLPH3L GON4L GOSR1 GPATCH8 GPCPD1 GPHN GPI GPR132 GPR50 GPT2 GRB2 GRB7 GRIK4 GRK2 GRK5 GSPT1 GSTK1 GTF2F2 GTF2I GTF3C1 GTF3C2 GYG1 H1-10 H1-4 H2AC11 H2AZ1 H2BC5 H2BC9 H3-3B H4C16 H6PD HAVCR2 HCFC2 HCK HCLS1 HDAC5 HDAC9 HDDC3 HDLBP HELB HERC1 HERPUD1 HEXA HID1 HINT1 HIPK1 HIPK2 HIVEP1 HIVEP3 HK2 HLCS HM13 HMG20A HMGB1 HMGN1 HNRNPC HNRNPD HNRNPF HNRNPUL2 HS2ST1 HSD17B11 HSP90AB1 HSP90B1 HSPA5 HSPA8 HUWE1 HYOU1 IARS1 ICAM2 ICAM3 IDH2 IER2 IER5 IFFO2 IFNAR2 IFT88 IGF1 IGF2R IGFBP3 IGH IGK IGL IKZF3 IL22RA1 IL2RG IL6R IL6ST ILF2 ILF3 IMMP2L ING3 INHBE INPP5A INPP5K INSR INTS4 INTS6 INTS7 IQCE IQCF1 IQGAP2 IQSEC1 IRAG2 IREB2 IRF1 IRF2 IRF3 IRGQ IRS1 IST1 ITCH ITGAL ITGB1BP1 ITGB2 ITGB7 ITM2C ITPK1 ITPR2 ITPRIP JADE1 JAG2 JAK1 JAM2 JARID2 JDP2 JHY JMJD6 JOSD1 JTB JUN JUNB JUND KANK1 KANSL1 KAT6A KAT7 KATNAL2 KCMF1 KCNA2 KCNC4 KCNH2 KCNS3 KCNT2 KDELR1 KDM2A KDM4B KDM6A KHDC4 KIAA1217 KIAA1549 KIF1B KIF21A KIF21B KIF2A KLF13 KLF2 KLF4 KLF6 KLHDC10 KLHDC2 KLHDC4 KLHL21 KLHL6 KMT2C KNTC1 KPNA1 KPNB1 KRAS KRR1 KSR1 L3MBTL3 LAMA5 LAMC1 LAMP5 LAPTM4A LAPTM5 LARGE1 LARS2 LASP1 LDHA LDHB LDLRAD4 LEMD2 LENG8 LEO1 LETMD1 LGALS1 LGALS8 LIG3 LIMD1 LIN52 LLGL2 LMAN2 LMCD1 LMNA LRBA LRCH4 LRP1 LRRC41 LRRK1 LRRN1 LSM14A LSP1 LTBP1 LTF LUC7L3 LUZP1 LY6E MACF1 MACROD1 MAD1L1 MADD MAEA MAF MAFB MAFK MAGI2 MAGI3 MAML3 MAN1A1 MAN1A2 MAN2B1 MAN2C1 MANEA MAP1A MAP3K1 MAP3K10 MAP3K13 MAP4 MAP4K3 MAPK1IP1L MAPK8IP3 MAPKAPK2 MARCKS MARK2 MARK3 MARS2 MAST2 MAT2A MATR3 MAX MB21D2 MBNL1 MCC MCCC1 MCL1 MCPH1 MCTP2 MDM2 MED1 MED13 MED13L MED15 MED16 MED21 MED25 MED6 MEF2A MEF2C MEF2D MEI1 MERTK METTL21A METTL8 MFN1 MGA MGAT1 MGAT4C MGRN1 MICAL3 MICU1 MID1IP1 MIDEAS MIDN MIEF1 MIER2 MIGA1 MINK1 MKNK2 MKS1 MKX MLLT1 MLLT3 MLX MLXIP MMADHC MNT MOB3A MOGS MORF4L1 MPPED1 MPRIP MPV17 MROH1 MRPL48 MRPS16 MRPS27 MRRF MSH2 MSH4 MSI2 MSN MTDH MTHFD2 MTMR10 MTMR2 MTREX MTURN MUC3A MX1 MXD4 MYBPC2 MYC MYDGF MYEOV MYH9 MYL6 MYO5A MYO5B MYO9B MZB1 MZT2A N4BP2 N4BP2L1 NACC2 NADSYN1 NAGLU NAMPT NAV1 NAXD NCAPD2 NCDN NCK2 NCOA2 NCOA3 NCOA7 NCOR1 NCOR2 NDEL1 NDST1 NDUFA10 NDUFA8 NDUFA9 NDUFAF2 NDUFAF6 NDUFAF7 NDUFB6 NEB NECAP1 NEDD9 NEIL1 NEK6 NELFB NEMF NF1 NFAT5 NFE2L1 NFE2L2 NFE2L3 NFIC NFKB1 NFKB2 NFKBIA NFRKB NFX1 NGDN NGLY1 NIT2 NKTR NLGN4X NLN NLRC5 NME2 NOL4 NOMO3 NOP14 NOP53 NOP58 NOTCH2 NPAS3 NPM1 NPRL3 NR1D1 NR3C1 NR4A1 NRDC NRF1 NRG1 NRG3 NSD2 NSMCE2 NSRP1 NSUN4 NSUN6 NTM NUBPL NUCLEOLIN NUMA1 NUMB NUP210 NXF1 NXPE4 OAS2 OAZ1 ODF2L OGA OGDH OGT ORAI2 ORMDL3 OS9 OSBPL9 OSGIN2 OSTM1 OTUD1 OXR1 P2RX1 P2RX5 P2RY8 P3H1 P4HB PABPC1 PABPC4 PACS1 PACS2 PAFAH1B1 PAICS PAK4 PAN2 PANK4 PARM1 PARP1 PARP14 PAX5 PBXIP1 PCBD2 PCCA PCCB PCF11 PCGF5 PCK2 PCM1 PCMTD1 PCMTD2 PCNX3 PDCD10 PDCD6 PDE3A PDE4B PDE4DIP PDE7A PDIA6 PDK1 PDLIM3 PDP1 PDPK1 PDS5A PDXK PELI1 PELO PEMT PEPD PEX5 PFKFB3 PGM3 PHF20 PHF3 PHF6 PHGDH PHLDA1 PHLPP1 PHRF1 PHYH PI4KB PIAS1 PIBF1 PIEZO1 PIGT PIH1D1 PIM2 PIM3 PINK1 PIP5K1B PIP5K1C PISD PITPNA PITPNB PKHD1L1 PKM PKN2 PKP4 PLAGL2 PLCG2 PLCL2 PLD3 PLEK PLEKHG2 PLGRKT PLPBP PLPP5 PLSCR1 PLXNB2 PMEPA1 PMVK PNPLA7 PNPO PNRC1 POFUT1 POGZ POLR2E POLR3D POLR3E POU2AF1 POU2F1 POU2F2 PPARA PPARGC1A PPARGC1B PPCDC PPFIA1 PPIB PPIL3 PPM1D PPM1F PPM1K PPP1R12C PPP2R3B PPP2R5C PPP2R5E PPP3CC PPP3R1 PPP6R1 PPP6R2 PRCP PRDM1 PRDM15 PRDM5 PRDX3 PREB PRELID3B PRKAG2 PRKAR1B PRKCA PRKCB PRKCI PRKCSH PRKD3 PRKRIP1 PRMT7 PRMT9 PRNP PRPF4 PRPF40A PRPF8 PRRC2B PSAP PSMB3 PSMD1 PSPC1 PTBP3 PTEN PTK2B PTMA PTP4A3 PTPN1 PTPN13 PTPN2 PTPN22 PTPRG PTPRM PUM1 PWP2 PYGB QPCTL QSOX1 QSOX2 R3HCC1L RAB11B RAB12 RAB27A RAB2A RAB30 RAB31 RAB35 RAB40C RAB5B RAB5C RAB5IF RABAC1 RABEP1 RABGGTB RABL6 RACK1 RAD23B RAE1 RALGPS2 RALY RANBP2 RAP2C RAPGEF1 RAPGEF2 RAPGEF3 RAPGEF4 RAPGEF5 RARA RARS1 RARS2 RASA2 RASA3 RASGEF1B RASGRP3 RASSF2 RASSF5 RASSF6 RB1 RB1CC1 RBBP8 RBFOX1 RBFOX2 RBL2 RBM26 RBM33 RBM39 RBM41 RBM47 RBMX RC3H1 RCC1 RCC2 RCL1 RCN3 RDX REEP5 REL RELA RELL1 RER1 REV3L REX1BD REXO2 RFT1 RGS1 RHBDD1 RHOA RHOB RHOBTB3 RHOH RHPN1 RIC1 RICTOR RIPOR1 RMND1 RND3 RNF115 RNF126 RNF144B RNF170 RNF185 RNF213 RNF216 RNF38 RNF40 RNGTT RNPEPL1 RNPS1 ROR2 RORA RPL10A RPL13 RPL13A RPL15 RPL18 RPL18A RPL27A RPL28 RPL29 RPL3 RPL30 RPL31 RPL32 RPL35 RPL35A RPL36 RPL37A RPL4 RPL5 RPL8 RPLP0 RPLP2 RPN1 RPN2 RPRD2 RPS11 RPS13 RPS14 RPS15 RPS15A RPS16 RPS18 RPS19 RPS20 RPS23 RPS24 RPS27 RPS29 RPS3 RPS4X RPS5 RPS6 RPS6KA1 RPS6KA4 RPS6KA5 RPTOR RRAD RRBP1 RRP1 RRP9 RSF1 RSRP1 RTF1 RTTN RUBCN RUFY2 RUFY3 RUNX1 RUNX3 RUVBL1 RXRA RYR1 RYR2 SAMD12 SAMHD1 SAMSN1 SAP30BP SAR1B SARAF SBF1 SBF2 SCAF11 SCAF4 SCAF8 SCAMP2 SCAMP5 SCAP SCARB2 SCFD2 SCP2 SCPEP1 SCRN1 SDF2L1 SDF4 SDHA SEC11C SEC13 SEC14L1 SEC22B SEC23IP SEC24A SEC31B SEC61A1 SEC61G SEC62 SEC63 SEL1L SEL1L3 SEMA4A SEMA4B SEMA7A SENP2 SENP6 SERTAD2 SESN1 SET SETD5 SETD7 SF1 SFMBT1 SFMBT2 SFPQ SFSWAP SFXN3 SGSM2 SH2B1 SH2D3C SH2D4A SH3BGRL2 SH3BP2 SH3GLB2 SH3PXD2B SH3RF3 SH3TC1 SHC1 SHISA5 SHTN1 SIAE SIK2 SIL1 SIN3B SINHCAF SIPA1L3 SIRT3 SKI SKIC3 SKP1 SLAMF6 SLAMF7 SLC12A3 SLC12A6 SLC18B1 SLC24A3 SLC25A3 SLC25A36 SLC25A39 SLC25A42 SLC26A11 SLC35A4 SLC35D2 SLC35E2B SLC35F2 SLC37A1 SLC38A10 SLC43A1 SLC4A7 SLC6A16 SLC71A1 SLC7A1 SLC7A5 SLC9D1 SLCO4A1 SLFN12L SLFN5 SLK SLX4 SLX4IP SMAD4 SMAGP SMAP2 SMARCA2 SMARCC1 SMARCC2 SMCHD1 SMG1 SMG7 SMIM11 SMIM20 SMNDC1 SMOC1 SMURF1 SNAPC4 SND1 SNRNP48 SNRNP70 SNRPB SNX22 SNX29 SOD2 SON SOS1 SP140 SP4 SPAG4 SPAG9 SPATA2 SPATC1L SPATS2 SPCS2 SPCS3 SPECC1 SPEN SPESP1 SPI1 SPOCK2 SPON2 SPOP SPPL2A SPTBN1 SQLE SREBF2 SRGAP2 SRGN SRP54 SRP68 SRP72 SRPK1 SRPRA SRRM2 SRSF11 SRSF5 SRSF9 SSBP1 SSBP2 SSH1 SSR2 ST3GAL1 ST3GAL5 ST3GAL6 ST6GAL1 ST7 ST7L ST8SIA4 STAG1 STAT3 STEAP1B STIL STK11 STK4 STOML1 STRADB STRBP STT3A STX2 STX5 STXBP4 STXBP6 SUB1 SUCLA2 SULF2 SUN1 SUSD6 SVIL SYBU SYNE1 SYNE2 SYNJ2BP SYNRG SYVN1 TAB1 TADA2B TAF11 TAF15 TAF4B TAMM41 TANK TARDBP TAX1BP1 TBC1D1 TBC1D10C TBC1D22A TBC1D31 TBC1D9 TBCD TBL1XR1 TBXAS1 TCERG1 TCF12 TCF25 TCF3 TCF4 TCIRG1 TEAD4 TENT5C TESK1 TEX261 TFDP1 TFDP2 TFG TGFB1 THEMIS2 THOC2 THRAP3 THUMPD2 TIGAR TIMM50 TINF2 TIPIN TJAP1 TKFC TLDC2 TLE3 TLE5 TM9SF3 TMBIM6 TMC6 TMC8 TMCO1 TMED2 TMEM11 TMEM117 TMEM131L TMEM140 TMEM154 TMEM18 TMEM181 TMEM182 TMEM242 TMEM259 TMEM39B TMEM59 TMEM63C TMTC1 TNFAIP2 TNFRSF10B TNFRSF11A TNFRSF13B TNFRSF14 TNFRSF17 TNFSF10 TNIP1 TNK2 TNKS2 TNPO1 TNPO2 TNRC18 TNRC6B TNS3 TOB1 TOLLIP TOM1 TOMM7 TOP1 TOP1MT TOR3A TPD52 TPGS1 TPM3 TPM4 TPPP TPR TPST2 TPT1 TRA2A TRA2B TRABD TRAF3 TRAK1 TRAM1 TRAPPC10 TRAPPC9 TRIB1 TRIM13 TRIM37 TRIM52 TRIM66 TRIM69 TRIP4 TRIQK TRPC4AP TRPV3 TSC22D3 TSGA10 TSHR TSLIG1 TSPAN31 TTC14 TTC38 TTYH3 TUBB3 TUFT1 TULP4 TUT4 TWSG1 TXLNG TXNDC11 TXNDC12 TXNDC15 TXNDC5 TXNIP TXNRD1 TYW1B U2SURP UBALD2 UBC UBE2D2 UBE2E2 UBE2H UBE2J1 UBE2Q1 UBE3A UBE4B UBFD1 UBL3 UBQLN1 UBR2 UBR4 UBR5 UBXN4 UCKL1 UCP2 UFC1 UFSP2 UGDH UGGT2 ULK1 UMPS UNC13B UNC93B1 UNK UNKL UQCC1 UQCRC1 USP12 USP22 USP3 USP34 USP43 USP48 USP49 USP53 USP7 UTRN UTY VAPA VASH2 VAV2 VAV3 VCP VDAC1 VDAC2 VEZF1 VIM VN1R1 VOPP1 VPS13A VPS13C VPS26A VPS35L VPS8 VWDE WARS1 WASF2 WASL WBP11 WDR1 WDR19 WDR26 WDR4 WDR6 WDR70 WDR75 WDR76 WDR83OS WHAMM WHRN WIPF2 WIPI2 WNT10A WRN WWC3 WWOX XBP1 XIAP XPO6 XRCC4 XYLT1 YAF2 YBX1 YBX3 YPEL3 YTHDC2 YWHAE YWHAQ YWHAZ ZACN ZBTB20 ZBTB38 ZBTB5 ZBTB7A ZBTB7B ZC3H3 ZC3H7B ZCCHC14 ZCCHC7 ZDHHC14 ZDHHC20 ZDHHC5 ZEB1 ZFAND6 ZFAT ZFP36 ZFP36L2 ZFR ZFTRAF1 ZFYVE16 ZGRF1 ZHX1 ZHX2 ZKSCAN1 ZKSCAN5 ZMYM6 ZMYND8 ZNF143 ZNF215 ZNF267 ZNF28 ZNF292 ZNF331 ZNF407 ZNF410 ZNF441 ZNF451 ZNF480 ZNF507 ZNF526 ZNF561 ZNF562 ZNF563 ZNF566 ZNF624 ZNF638 ZNF652 ZNF672 ZNF696 ZNF738 ZNF791 ZNF821 ZNF827 ZNF83 ZNF844 ZNG1A ZRANB2 ZRSR2 ZSCAN29 ZW10 ZYX
Column: 41467_2020_16434_MOESM6_ESM.xls-Supplementary_Data_3_Fusion_Cal-geneA
Caption: to form a landscape of fusion events (Fig. 1, Supplementary Fig. 1, Supplementary Data 1–**3**)  Supplementary Data 3

Genes (1647): AAAS AACS AAGAB AARS1 ABRAXAS2 ACADM ACAP1 ACAP3 ACAT1 ACBD6 ACO2 ACOT1 ACSF3 ACSS2 ACTN4 ACVR1 ACYP2 ADAM12 ADAMTS14 ADGRB3 ADGRL4 ADK ADNP ADORA2B ADSS1 AEBP2 AFDN AFF1 AFF2 AFF3 AFG1L AFG2B AFTPH AGBL4 AGO1 AGO2 AIP AKAP17A AKAP6 AKIRIN2 AKT2 ALDH2 ALDOA ALG9 ALK ALKBH8 ALPK2 AMHR2 AMY2B ANAPC4 ANGPTL1 ANKFN1 ANKFY1 ANKLE2 ANKRD11 ANKRD20A1 ANKRD55 ANKRD6 ANKS4B ANKZF1 ANXA1 AOAH AP1G1 AP1G2 AP1M2 AP2A2 AP3D1 AP4M1 AP5M1 APBB2 APC APH1A APLP2 APTX ARFGAP1 ARHGAP25 ARHGAP27 ARHGAP30 ARHGAP5 ARHGEF11 ARHGEF12 ARHGEF2 ARHGEF26 ARID3B ARID5A ARIH2 ARL15 ARL6 ARL6IP6 ARMC9 ARMH3 ARPC1A ARPC2 ARPP19 ARRDC3 ASCC3 ASH1L ASIP ASXL1 ATAD3B ATF3 ATF6 ATG5 ATL2 ATM ATOSA ATP2B1 ATP2B4 ATP5F1E ATP6V0C ATP6V0E1 ATP6V1E1 ATP8A2 ATP8B2 ATR ATXN10 ATXN7L1 AUH AUP1 AVL9 AXDND1 AZIN1 B2M B3GAT2 B4GALT4 B9D1 BACH2 BAG1 BANF2 BAZ2A BAZ2B BBC3 BBX BCAR3 BCL2 BCL2L14 BCL2L15 BCL7A BCOR BCR BECN1 BFSP2 BIRC2 BIRC6 BKGD BLM BLOC1S6 BMI1 BMP6 BOD1 BORCS7 BPGM BRAF BRCA1 BRD3 BRDT BRI3 BTBD17 BTBD9 BTD BTF3 BTG2 C11orf58 C14orf93 C1D C1QL1 C1orf146 C1orf54 C20orf96 C2CD3 C2orf42 C3orf70 C9orf40 CA7 CABLES1 CACTIN CADM4 CALM1 CALR3 CAMKMT CAMSAP1 CANX CAPN15 CAPRIN2 CARD9 CARS2 CASC3 CASP1 CASP10 CASP3 CAST CATSPERE CAVIN1 CBFA2T2 CBR4 CBX1 CBX4 CBY2 CCAR1 CCDC127 CCDC137 CCDC144A CCDC18 CCDC183 CCDC62 CCDC73 CCDC80 CCDC82 CCDC91 CCL3 CCND1 CCND2 CCNG2 CCNI CCNK CCNL1 CCNL2 CCNT2 CCR3 CCR7 CD27 CD37 CD3E CD46 CD53 CD59 CD63 CD74 CDC14A CDC14B CDC27 CDC42 CDC42BPA CDC42BPB CDC42SE2 CDC6 CDCA7L CDH22 CDH23 CDH24 CDH4 CDK12 CDK14 CDK16 CDV3 CELF2 CENPM CEP112 CEP120 CEP128 CEP250 CEP290 CEP295 CEP57 CEP83 CEP95 CFAP298 CFAP54 CFAP61 CFAP70 CFAP74 CFL1 CFLAR CHLSN CHMP1A CHRNA5 CHST15 CIC CIITA CIRSR CITED2 CIZ1 CKS1B CLCN7 CLIC4 CLINT1 CLK3 CLK4 CLPTM1L CLTA CLUH CLYBL CMC4 CMTM1 CNBP CNIH4 CNNM2 CNOT1 CNOT10 CNOT12 CNOT3 CNOT9 CNTN4 CNTNAP1 CNTRL COA7 COASY COBL COG2 COG4 COIL COL16A1 COL1A1 COL24A1 COL4A6 COMMD3 COP1 COPS3 COQ8A CORIN CORO1C COX6A1 CPAMD8 CPEB2 CPED1 CPPED1 CPS1 CPSF1 CR1L CREB3L2 CREBZF CRELD2 CRIP1 CRKL CRLS1 CSE1L CSF1R CSKMT CSMD3 CSNK1E CTIF CTNNA1 CTNNA2 CTNNA3 CTNNB1 CTSZ CUL5 CXCR4 CXXC5 CYB5B CYB5D2 CYBC1 CYC1 CYLD CYTIP DAB2 DAP3 DAPK1 DAZAP1 DBX2 DCAF5 DCAF7 DCAF8 DCBLD1 DCBLD2 DCDC2C DCP1A DCTD DDHD2 DDX17 DDX4 DDX5 DENND1A DENND2A DENND3 DENND5B DENND6B DEPDC1B DGKD DGKI DGLUCY DHRSX DHTKD1 DHX33 DHX9 DICER1 DIPK1A DIS3 DIS3L2 DLG2 DLG5 DNAH11 DNAJB9 DNAJC5B DNASE1L3 DNM2 DNTTIP1 DOCK8 DOCK9 DOK2 DOT1L DPEP1 DPF2 DPF3 DPP10 DPP3 DRG2 DTNBP1 DUSP2 DUSP22 DUSP4 DUXA DYM DYNC1H1 DYNLT3 DYRK1A DYRK2 ECPAS EDC3 EDEM1 EEF1D EEF1G EEF2 EFCAB13 EFCAB9 EGR3 EHBP1L1 EHHADH EHMT1 EIF1 EIF1AD EIF2AK1 EIF3L EIF4A1 EIF4A2 EIF4G1 EIF4G2 EIF5A ELOC ENAH ENTPD6 EP300 EPB41 EPC2 EPS15L1 EPSTI1 ERBB2 ERCC6L ERICH1 ERLIN2 ERMP1 ESF1 ESR2 ESRRG ETNK1 EVC2 EVI2A EVI2B EVI5 EWSR1 EXOC3 EXOC4 EXT1 EYS EZH1 EZR F8 FAF1 FAIM FAM114A1 FAM174A FAM174C FBH1 FBP1 FBRSL1 FBXL20 FBXL6 FBXO44 FBXO7 FBXO9 FBXW12 FCER2 FCRL3 FCRL5 FDX1 FDXACB1 FEM1C FGF12 FGF18 FGF3 FGFR3 FLACC1 FLOT1 FLT1 FLVCR1 FMN1 FMNL1 FMO1 FNBP4 FNDC3A FNDC7 FOS FOXK2 FOXN3 FOXO3 FOXP2 FRMD8 FRMPD1 FTL FURIN FUT4 FUT8 FXYD5 FYTTD1 G3BP1 G3BP2 GAB1 GABRG2 GABRQ GADD45A GADD45GIP1 GAK GALK2 GALNT2 GANAB GAP43 GAS6 GDAP2 GDPGP1 GEN1 GFM2 GFUS GGA2 GLCCI1 GLI3 GLS GLUL GMPPB GMPS GNAS GNG3 GNG7 GNL2 GNL3 GNPNAT1 GOLGA3 GOLGA5 GOLM2 GOLPH3 GON4L GOPC GORASP2 GP6 GPA33 GPATCH2L GPBP1 GPI GPN2 GRAMD4 GRAP2 GRB2 GREM2 GRIK4 GRK2 GRK5 GRM4 GRSF1 GSTM2 GSTM4 GTF2E2 GTF2I GTF3C5 GTPBP2 GTPBP4 GUCY1A2 GYG1 H1-10 H2AZ2 H6PD HABP4 HAPSTR1 HAUS3 HBB HBP1 HDAC1 HDAC9 HDGF HDLBP HEATR6 HECA HECTD2 HECW1 HEMK2 HERC1 HERPUD1 HERPUD2 HEXB HEXD HIC2 HIP1R HIPK1 HIVEP1 HK2 HLX HMG20B HMGB1 HNF1B HNRNPC HNRNPDL HNRNPF HNRNPH3 HNRNPL HNRNPM HNRNPU HNRNPUL1 HOMER3 HOOK3 HORMAD1 HOXB13 HOXB9 HS3ST2 HS3ST4 HSD17B12 HSP90AB1 HSP90B1 HSPA5 HTRA4 HTT HUWE1 HYLS1 ICA1 ICE2 IDUA IFI16 IFITM2 IFNGR1 IFNGR2 IGF2R IGH IGK IGL IGSF8 IK IKZF2 IKZF3 IL16 IL2RA IL32 IL6ST ILF3 ILKAP ING1 ING2 ING3 ING5 INO80B INSIG2 INSR INTS8 IPO9 IQCB1 IQCF1 IRF4 IST1 ITGA3 ITGA6 ITGA8 ITGB1 ITGB7 ITM2C ITPK1 ITPKB ITPR2 JAK2 JARID2 JMJD1C JMY JOSD1 JSRP1 JUN KANSL1L KAT7 KBTBD2 KCNE1 KCNH2 KCNJ4 KCNT2 KCTD20 KCTD5 KDM2A KDM3A KDM4B KDM4C KDM5D KDM6B KHDRBS1 KHDRBS2 KIAA0319L KIF19 KIF1C KIF21A KIF24 KLB KLC1 KLF10 KLF13 KLF16 KLF6 KLF8 KLHL36 KLHL5 KNG1 KNTC1 KPNB1 KSR1 KTN1 KYAT3 L3MBTL2 LAMA5 LARP1 LARP1B LARP7 LATS1 LAX1 LENG8 LEPROTL1 LIMD2 LIME1 LIPA LMAN1 LMCD1 LMF1 LMNTD1 LMTK2 LNX2 LONP1 LONRF1 LPCAT1 LPIN1 LRR1 LRRC23 LRRC41 LRRC74A LRRC8C LRRFIP2 LRRIQ3 LSM14B LSM6 LSMEM1 LTA LTBR LYG1 LYRM7 MAD1L1 MAEA MAFF MAFK MAK MAMDC2 MAML2 MAMLD1 MAN1A1 MAN1A2 MAN2A1 MAP2K5 MAP3K14 MAP3K7 MAP4K3 MAP4K5 MAPK14 MAPK4 MAPK8IP3 MAPKAP1 MARCKS MARK3 MATR3 MBP MBTD1 MCEE MCL1 MDFIC MDH1 MECR MED1 MED20 MED24 MED26 MEF2C MEIOB MELK METRNL METTL22 MFSD11 MGA MGAT1 MGAT4A MGST1 MIA2 MIB1 MICAL1 MICALL1 MIDEAS MIPOL1 MIS12 MITF MLANA MLLT1 MLLT3 MMP24 MNAT1 MOB2 MOK MPHOSPH9 MPP1 MPST MRPL4 MRPS21 MRPS28 MSH4 MSH6 MSL2 MTA1 MTCP1 MTDH MTFR1L MTG1 MTHFD1L MTMR12 MTRR MTUS1 MUCL1 MUS81 MVP MXI1 MYADM MYBBP1A MYC MYCBP2 MYEOV MYH9 MYL12B MYO18B MYO5A MYPN MZB1 N4BP2 NAB1 NACA NARS2 NAV1 NBAS NCAPG2 NCBP2 NCK1 NCOA3 NCOA7 NCOR2 NDC80 NDNF NDRG1 NDUFC2 NDUFS6 NDUFS7 NDUFV1 NEB NEDD4 NEDD9 NEGR1 NEK3 NEK7 NETO2 NF1 NF2 NFAM1 NFATC3 NFE2L2 NFE2L3 NFIA NFIL3 NFYB NIPBL NLE1 NME8 NMRK1 NMT1 NOA1 NOC4L NOD2 NOS1AP NOSIP NOVA2 NPAS3 NPL NR3C1 NR4A1 NRDC NRF1 NRG2 NSD2 NSDHL NSF NSMCE1 NSUN7 NT5DC2 NTAN1 NTF3 NTN1 NTRK1 NUCB2 NUCKS1 NUCLEOLIN NUDT4 NUDT5 NUFIP2 NUP160 NUP98 NVL NXPE3 OAS3 OAZ1 OCIAD1 ODC1 OGFOD2 OGFOD3 OGT OSBP OSBPL9 OSER1 OSMR OSTF1 OXCT1 P2RX5 P4HB PA2G4 PABPC1 PABPC4 PACS2 PAF1 PAPOLA PARD3 PARM1 PARP14 PARP6 PATJ PAXBP1 PAXIP1 PCCA PCCB PCGF3 PCLAF PCMT1 PCNP PCNX2 PDCD4 PDCD6 PDCL PDE4B PDE4C PDE4D PDE4DIP PDE7A PDE8B PDE9A PDGFRA PDIA6 PDXK PDZD2 PEBP1 PELI1 PEPD PER1 PFDN1 PGBD2 PHACTR2 PHC3 PHF12 PHF20L1 PHF23 PHGDH PI4KA PIAS1 PIAS2 PIDD1 PIK3R1 PIK3R3 PIN1 PIP4K2B PIP5K1B PIP5K1C PITRM1 PKD1L3 PKP2 PLA2G3 PLAA PLAAT3 PLAGL2 PLBD1 PLCB1 PLCB2 PLCB4 PLCL2 PLEC PLEKHA5 PLEKHN1 PLXNA4 PMAIP1 PMEPA1 PMF1 PML PMM2 PMVK PNKP PNPLA7 POC1A POFUT2 POGZ POLD3 POLG2 POU2AF1 POU2F2 POU2F3 POU5F1B PPA1 PPARA PPCS PPIB PPID PPM1A PPM1E PPM1F PPP1CA PPP1CB PPP1R12C PPP1R15A PPP1R16A PPP1R16B PPP1R8 PPP2CB PPP2R2A PPP2R2D PPP2R5C PPP4R2 PPTC7 PPWD1 PRDM1 PRDX1 PRICKLE1 PRICKLE4 PRKAR1A PRKCA PRKCD PRKCQ PRKCZ PRMT7 PRPF38B PRPF6 PRPF8 PRPSAP1 PRPSAP2 PRR15L PRR16 PSAP PSD2 PSEN2 PSMB3 PSMD4 PSME3 PSME3IP1 PSPC1 PSPH PTCD3 PTEN PTGES2 PTGR3 PTOV1 PTP4A2 PTP4A3 PTPN2 PTPN22 PTPRT PTTG1IP PUM1 PWP1 PXYLP1 PYCR3 PYGB PYGO1 PYM1 QKI QRICH1 QRICH2 QSER1 QTGAL R3HDM2 R3HDM4 RAB11FIP2 RAB11FIP4 RAB12 RAB15 RAB2A RAB35 RAB3D RAB3GAP1 RAB5IF RAB8A RABGAP1L RABL6 RAC2 RAF1 RALGDS RALGPS1 RANBP9 RAP1B RAP1GDS1 RARA RASAL2 RASEF RASGEF1B RASSF8 RB1 RB1CC1 RBBP5 RBBP6 RBL1 RBM14 RBM25 RBM26 RBM38 RBM39 RBM47 RBM48 RBMS3 RCAN2 RCAN3 RCC1 RCSD1 REG1A RELA RELB RELCH REPS2 RER1 RERG RETREG3 RFC1 RFC3 RGL1 RHBG RHEB RHOA RHOH RIDA RILPL2 RIMS2 RIOK2 RMND5B RNASEH2B RNF111 RNF126 RNF13 RNF150 RNF166 RNF170 RNF182 RNF19A RNF216 RNF220 RNF24 RNF38 RNF43 RNGTT RNPC3 ROCK1 RPAP2 RPIA RPL11 RPL13 RPL13A RPL14 RPL18 RPL18A RPL22 RPL23A RPL26L1 RPL3 RPL32 RPL35A RPL5 RPL7 RPLP0 RPLP1 RPN1 RPN2 RPS11 RPS19BP1 RPS20 RPS24 RPS25 RPS3 RPS8 RPTOR RRP1B RRP9 RSPH14 RTF1 RTL1 RTN4 RXFP1 RYR2 S100A8 SAMD4A SAMHD1 SAMSN1 SARAF SASS6 SAT1 SATB2 SBNO2 SCAF1 SCAI SCAPER SCFD1 SCIMP SCN10A SCNN1A SCNN1B SCO2 SCPEP1 SCUBE2 SDC1 SEC11C SEC13 SEC14L1 SEC22B SEC23IP SEC31A SEC61A2 SEC63 SEL1L SEL1L3 SELPLG SEMA6D SENP2 SENP3 SERP1 SERPINA4 SESN1 SETD1B SETD3 SETX SFMBT2 SFPQ SGCE SGTA SH3BP1 SHARPIN SHC4 SHE SHROOM3 SIN3A SIRT3 SIX5 SKI SKOR1 SLC12A4 SLC13A3 SLC15A2 SLC16A4 SLC16A5 SLC1A4 SLC1A5 SLC22A1 SLC22A17 SLC22A31 SLC22A5 SLC24A2 SLC25A10 SLC25A17 SLC25A19 SLC26A11 SLC2A11 SLC2A9 SLC30A10 SLC35A3 SLC35B1 SLC35B3 SLC35F4 SLC35F5 SLC38A1 SLC38A2 SLC39A8 SLC41A2 SLC45A4 SLC66A2 SLC6A18 SLC7A7 SLC9A8 SLCO5A1 SMAD1 SMAD2 SMAP2 SMARCA5 SMARCC1 SMC3 SMG5 SMG6 SMIM19 SMTN SMURF2 SMYD3 SNAP29 SND1 SNRNP70 SNRPA1 SNX29 SNX31 SNX32 SOCS2 SOHLH2 SON SOX30 SP1 SP100 SP2 SP3 SPAG4 SPAG9 SPATS2 SPC24 SPCS3 SPEN SPG11 SPG7 SPI1 SPPL2B SPRED2 SPSB2 SPSB4 SPTB SPTY2D1 SQSTM1 SREBF2 SREK1 SRP54 SRP68 SRP72 SRP9 SRRM2 SRRT SRSF1 SRSF11 SRSF3 SRSF5 SRSF7 SSH2 SSR2 SSU72 ST3GAL1 ST6GAL1 ST6GALNAC6 STAB2 STAG1 STARD5 STAT1 STAU2 STEAP1B STIL STIM1 STIM2 STK17A STK25 STK31 STK32A STK38L STOML1 STRBP STT3B STX11 STX17 STX8 SUB1 SUGP2 SULF2 SUMO3 SUN1 SUSD4 SUSD6 SYAP1 SYNPO SYNRG SYTL3 TAC4 TADA2B TAF12 TAF1B TAF5L TAGAP TAMM41 TANC2 TANGO6 TATDN1 TAX1BP1 TBC1D5 TBC1D9B TBCA TBCEL TBL1XR1 TCEA2 TCEA3 TCEANC2 TCERG1 TCF4 TEAD2 TENM4 TENT2 TENT4A TEX14 TEX22 TEX29 TEX35 TFDP1 TGIF1 THSD4 THUMPD1 THUMPD2 TIAL1 TIFA TIGD4 TIGD7 TIMP2 TJAP1 TJP1 TLCD3A TLCD4 TLE1 TLE3 TLE5 TLK1 TLN2 TM9SF3 TMBIM1 TMC6 TMCC2 TMCC3 TMED9 TMEM11 TMEM132B TMEM164 TMEM214 TMEM219 TMEM237 TMEM258 TMEM39A TMEM39B TMEM42 TMEM64 TMPO TMPRSS2 TMTC2 TMUB1 TMUB2 TMX4 TNFRSF11A TNFRSF13B TNFRSF17 TNFSF13B TNK2 TNPO2 TNS3 TOM1L1 TOP1MT TOP6BL TOPBP1 TOR3A TOX TP53INP1 TPD52L2 TPR TPRG1L TRA2A TRA2B TRAF2 TRAK1 TRAM1 TRAP1 TRAPPC10 TRIB1 TRIM37 TRIM66 TRIP11 TRIP12 TRPC4AP TSC22D3 TSHZ1 TSPAN2 TTC13 TTC17 TTC28 TTC3 TTC7A TUBGCP6 TUSC3 TXN TXNDC11 TXNDC5 TXNIP TXNL4A TYK2 U2SURP UAP1 UBALD1 UBALD2 UBAP1 UBAP2 UBAP2L UBB UBC UBE2A UBE2B UBE2D2 UBE2E1 UBE2E2 UBE2F UBE2I UBE2J1 UBE2QL1 UBE2R2 UBP1 UBQLN1 UBR3 UBR4 UBTD2 UBXN4 UBXN7 UCHL1 UHRF1 UHRF2 UIMC1 ULK2 UNC5D UPF1 UQCC3 URM1 USF1 USP42 USP43 USP47 USP48 USP7 UTP18 UTP6 UTY VAMP1 VAMP3 VARS1 VASH1 VAT1L VCPKMT VIM VKORC1L1 VOPP1 VPS25 VPS33B VPS37A VPS8 VRK1 VSIG10 VSIR VTA1 WAC WARS1 WASHC4 WBP1 WBP11 WDFY4 WDR6 WDR70 WFDC9 WIPI2 WNT5B XBP1 XPO1 XPOT XRCC5 XRCC6 YAF2 YAP1 YJEFN3 YLPM1 YWHAB YWHAH ZBED1 ZBED11 ZBP1 ZBTB1 ZBTB18 ZBTB34 ZBTB38 ZBTB4 ZBTB40 ZBTB43 ZBTB7A ZBTB8A ZC2HC1B ZC3H11A ZC3H6 ZCCHC14 ZDHHC8 ZEB1 ZFAND1 ZFAND5 ZFP36L1 ZFP36L2 ZFTRAF1 ZFYVE9 ZGPAT ZHX3 ZKSCAN2 ZMYM2 ZMYND8 ZNF14 ZNF16 ZNF18 ZNF185 ZNF215 ZNF217 ZNF236 ZNF264 ZNF276 ZNF28 ZNF280D ZNF354C ZNF423 ZNF432 ZNF438 ZNF496 ZNF507 ZNF518B ZNF524 ZNF561 ZNF580 ZNF595 ZNF598 ZNF623 ZNF687 ZNF700 ZNF775 ZNF800 ZNF821 ZNF827 ZNF83 ZNF841 ZNF92 ZNRF2 ZSCAN30 ZWILCH ZYX
Column: 41467_2020_16434_MOESM6_ESM.xls-Supplementary_Data_3_Fusion_Cal-geneB
Caption: to form a landscape of fusion events (Fig. 1, Supplementary Fig. 1, Supplementary Data 1–**3**)  Supplementary Data 3

Genes (50): AGO2 AKAP17A ATP10B CCND2 CCND3 CCNG2 DPEP1 EDEM1 EGR1 ENAM FAM13A FBXL20 FGFR3 FOXN3 FOXO3 GAS6 GLI3 H1-10 HIVEP1 ILF3 ITM2C LAPTM5 LTBR MAF MAFK MAPKAPK2 MCL1 MYC NSD2 NTRK1 PAX5 PELI1 PIM3 R3HDM4 RARA RBM38 RPL18A SH3TC1 SLAMF7 SLC71A1 SPAG9 SQSTM1 SULF2 TENM4 TPR TTC3 TXNIP UBR5 WARS1 ZNF83
Column: 41467_2020_16434_MOESM7_ESM.xls-Supplementary_Data_4_Overexpres-event1
Caption: in fusion samples (FDR < 0.05 or median fusion expression percentile >0.9) (Supplementary Data **4**)  Supplementary Data 4

Paper: PMC7260243
